Paper: PMC8833763
Source: Rummagene, which extracts columns of genes from supplementary tables. Genes are given as human symbols even where the study used another organism, and not in the table's order.

Column: animals-12-00331.nxml--Nutritional_Composition
Genes (5): CP, DMPK, MMP12, NRG1, TRDN
